Source: Rummagene, which extracts columns of genes from supplementary tables. Genes are given as human symbols even where the study used another organism, and not in the table's order.

Genes (92): CD226, PRKCQ, TNFAIP3, PCSK9, PSRC1, TYR, TERT, IL13, FTO, REL, BANK1, CTLA4, IL12B, HNF1B, HHEX, ERBB3, CD40, ITGAM, ADAMTS9, KIF1B, INS, CLEC16A, PIGU, ATG16L1, NOD2, RGS1, SOX17, PTPN2, ORMDL3, CTSH, CCR6, MST1, CD58, WDR12, CDH1, CLPTM1L, CXCL12, IL2RA, JAK2, MC1R, PTPN22, IL23R, TNFRSF1A, SMAD7, ITLN1, RTEL1, PHLDB1, LMTK2, MIA3, IFIH1, TNFSF15, MRAS, HLA-DQA1, EHBP1, IL27, SLC22A3, IGF2BP2, IL10, NINJ2, PHACTR1, ICOSLG, EIF3H, CDKAL1, BACH2, HLA-DRB1, CENPW, SLC30A8, PTGER4, HLA-C, UBASH3A, PITX2, ZFHX3, MC4R, RHPN2, CD69, BMP4, TNIP1, STAT3, BLK, TCF7L2, KLK3, LDLR, IRGM, PXK, KCNJ11, TNFRSF6B, EMSY, THADA, NKX2-3, MAF, JAZF1, MSMB
Column: pone.0012600.s010.xls-N_for_Rep-Unnamed_2
Caption: **Table S7**  Sample size needed to replicate known GWAS findings in samples from HapMap 3 population panels. The sample size needed to replicate a GWAS finding at ≥80% power is reported for each of the 11 HapMap 3 population panels. Sample sizes listed as “NA” are annotated as such because the particular SNP is monomorphic in that population panel. SNPs that do not reach 80% power for 150,000 samples are footnoted and power at 150,000 samples is given.(0.06 MB XLS)  Click here for additional data file

Paper: PMC2935880
